Gene lists read by software from the paper's tables and supplementary files (Rummagene). Names were converted to human gene symbols, whatever the organism studied; row order is not kept.

Genes (12): CDC25C, HDAC4, HSPB1, ITGA4, MLF1, RAF1, TP53, YAP1, YWHAB, YWHAE, YWHAG, YWHAQ
Column: 13071_2018_2745_MOESM2_ESM.xlsx-Total_Energy_summary-Gene1
Caption: Interactome3D [40] to model protein complexes involving YWHAE and its human interactors. Interactome3D retrieved 5**2**  Table S1. The list of interactions of rFg14-3-3e protein with its respective total energy for a the human YWHAE protein, b the modelled rFg14-3-3e protein and the difference of the previous values. (XLSX 15 kb)

Genes (7): CBY1, GAB2, H3C12, LRRK2, YWHAE, YWHAH, YWHAZ
Column: 13071_2018_2745_MOESM2_ESM.xlsx-Total_Energy_summary-Gene2

Genes (27): CBY1, CDC25C, GAB2, H3C1, H3C10, H3C11, H3C12, H3C2, H3C3, H3C4, H3C6, H3C7, H3C8, HDAC4, HSPB1, ITGA4, LRRK2, MLF1, RAF1, TP53, YAP1, YWHAB, YWHAE, YWHAG, YWHAH, YWHAQ, YWHAZ
Column: 13071_2018_2745_MOESM2_ESM.xlsx-Map_Protein_Gene-Gene

Paper: PMC5840819
